Paper: PMC10166004
Source: Rummagene, which extracts columns of genes from supplementary tables. Genes are given as human symbols even where the study used another organism, and not in the table's order.

Column: crc-22-0349-s01.docx-2-Gene_name
Caption: at −80°C. Demographic details and clinical characteristics of the study subjects are shown in **Supplementary Table S1**  Word document with Supplementary Tables 1-5  Click here for additional data file
Genes (6): CA9 CRNN KRT4 MMP13 ROS1 SPRR3

Column: crc-22-0349-s13.xlsx-Stomatobaculum-leadingEdge
Caption: Host pathways (GSEA genesets) correlating with microbial genera  Click here for additional data file
Genes (7): ACAA1 ERBB3 MELK NCAPH PRDM4 TLE3 WDR43

Column: crc-22-0349-s14.xlsx-FAD_reductase_NAD_P_H-leadingEdge; crc-22-0349-s14.xlsx-1_5_1_45__FAD_reductase__NAD_P-leadingEdge
Caption: by that feature. The detailed outputs from these analyses are included in Supplementary Data S10–**S12**  Host pathways (GSEA genesets) correlating with microbial enzyme classes  Click here for additional data file
Genes (16): ARF1 ATP6V0A4 BLVRB CTPS1 DDX10 ELP1 FUT8 GABARAPL2 GNAI1 GNB2 MBP MGLL MNAT1 PARP2 SPRR3 TCF7L2

Column: crc-22-0349-s14.xlsx-Dimethyl_sulfide_monooxygenase-leadingEdge; crc-22-0349-s14.xlsx-1_14_13_131__Dimethyl_sulfide_m-leadingEdge
Genes (17): ARF1 ATP6V0A4 BLVRB CTPS1 DDX10 ELP1 FUT8 GABARAPL2 GNAI1 GNB2 MBP MNAT1 PARP2 PPP1R15B RBBP8 TCF7L2 TOR1AIP2

Column: crc-22-0349-s14.xlsx-4_alpha_N_acetylgalactosaminyl-leadingEdge; crc-22-0349-s14.xlsx-2_4_1_291__4_alpha_N_acetylgala-leadingEdge
Genes (7): CTPS1 GABARAPL2 MBP PKD2 PPP1R15B RAB9A TOR1AIP2
